Source: Rummagene, which extracts columns of genes from supplementary tables. Genes are given as human symbols even where the study used another organism, and not in the table's order.

Genes (17): ACTN2 ATL3 CDKN2A ENO1 EOMES FOXC1 FOXC2 GAPDH GATA4 ISL1 MYH6 NKX2-5 SCN7A TBX5 TBXT TNNT2 TP53
Column: gkae274_supplemental_file.pdf-0-Primer

Paper: PMC11194093
